Paper: PMC11538647
Gene lists read by software from the paper's tables and supplementary files (Rummagene). Names were converted to human gene symbols, whatever the organism studied; row order is not kept.

Column: ADVS-11-2406668-s001.docx-1-Gene
Genes (9): CDKN2A SMS SMOX SAT1 LMNB1 IL6 IL1A SRM GAPDH
